Source: Rummagene, which extracts columns of genes from supplementary tables. Genes are given as human symbols even where the study used another organism, and not in the table's order.

Genes (6): MBP, NFASC, IL10, GAPDH, GFAP, IL6
Column: mmc1.docx-0-Target

Paper: PMC11919302
